Paper: PMC7831123
Gene lists read by software from the paper's tables and supplementary files (Rummagene). Names were converted to human gene symbols, whatever the organism studied; row order is not kept.

Column: cancers-13-00335.nxml--E-Selectin_Ligand
Caption: There is a number of E-selectin ligands that are expressed on migrating cancer cells (**Table 1**)  E-selectin ligands expressed in cancerESL-1PSGL-1L-selectinCD43CD44DR-3CLA
Genes (5): SELL CD44 SPN GLG1 SELPLG
